Paper: PMC9743957
Gene lists read by software from the paper's tables and supplementary files (Rummagene). Names were converted to human gene symbols, whatever the organism studied; row order is not kept.

Column: biomimetics-07-00205.nxml--Symbol
Caption: robot’s motion, it is necessary to ensure that the individual hardware devices cooperate. In **Table 1**  The symbols for the different hardware devicesC1C2C3C4C5C6C7C8C9
Genes (7): C5, C7, C6, C3, C9, C4A, C2
